Gene lists read by software from the paper's tables and supplementary files (Rummagene). Names were converted to human gene symbols, whatever the organism studied; row order is not kept.

Genes (177): GUCY2C, CPED1, SCLT1, FXYD2, DCDC2, C8G, GABBR2, NPS, PDK4, RIPK2, ERBB2, CRLF1, NPTX1, PADI3, MAEL, CEP170, CHGB, TMT1B, MICU3, PARM1, FRMD1, LTO1, KRT36, ME3, SEMA6A, SCGN, ELOVL3, DSG2, KRT3, BCLAF3, KCNB2, CALB1, ESM1, SCUBE2, SFRP5, ANKRA2, MYOM2, KCNH6, ANKRD9, CD36, DSG1, FGF2, PKDREJ, DLGAP3, MAST1, KRT32, H3C6, IBSP, KRT84, C11orf16, DHCR7, TNFSF4, PCDH19, KCNJ5, BCL2L14, BPIFA1, REM1, NR4A3, AKR7A3, ANAPC2, PMAIP1, TFF3, S100A7A, ATG10, SCN3B, IMPA1, KLK14, TF, KLHDC3, ADRA2C, FMO2, DSC1, CHST4, ALG1, CBR1, PHF6, UNC13A, MT1H, TNFAIP3, PDE4C, AMN1, LRCH2, S100A1, GUCY1B1, NR2E1, SNX25, AKAP7, CLDN8, TUBB2B, PNMA5, ZG16B, ZBED5, CHRNA2, TIPRL, ZC3H12A, TMEM35A, REEP1, LCA5, H4C8, RPAP3, BMPER, ARL14EP, TRUB2, HAS2, FAM163A, SP5, SSTR2, ENPP6, IL1R2, AZGP1, ETV1, STK32C, NEFM, VWCE, VSTM2L, SLC7A1, ITGAM, GTF2H2, SPRR2G, DENND5A, RASL11A, ME2, CLIP3, CPLX3, VGF, IL19, CSAG2, ALOX15, OLFM4, ALKBH3, SLC25A22, CAPN13, PTPN20, SCNN1G, WDR24, KRT38, CRABP1, SPDEF, MUC7, ICAM1, CENPP, PAMR1, CPLX2, VNN1, B3GALT2, GHRH, DOLK, FHOD3, UCP3, DDC, NPW, NALCN, RTP3, CXCL11, PCSK1N, PDK2, BEX1, PIP5K1B, TAL1, CXCL10, RIGI, CSAG3, BIRC3, DOCK7, RASSF6, RNF19A, SYP, ACADL, SOST, VTCN1, BCAN, CBLN2, NPDC1, COL23A1, ZER1, CRTAC1, SLC9A3
Column: NIHMS1542668-supplement-3.xlsx-HPV_E6_ratio_DE_genes_p_0_1_g20-Unnamed_1
Caption: include TP53 and E2F1/pRB, targets of E6 and E7, respectively (Figure 1D; Figure S2D; **Tables S2**)

Paper: PMC6870917
